Gene lists read by software from the paper's tables and supplementary files (Rummagene). Names were converted to human gene symbols, whatever the organism studied; row order is not kept.

Genes (11): ATF4 ATF6B CEBPB CREB1 FOXO1 HSF1 NFAT5 POU2F1 STAT3 TF USF2
Column: ADVS-9999-e76978-s001.xlsx-Table_S6-Table_S6_Selected_candidate_transcription_factors_and_their_predicted_binding_sites_in_the_putative_promoter_region_of_MhGDH; ADVS-13-e76978-s001.xlsx-Table_S6-Table_S6_Selected_candidate_transcription_factors_and_their_predicted_binding_sites_in_the_putative_promoter_region_of_MhGDH

Paper: PMC13440371
